Gene lists read by software from the paper's tables and supplementary files (Rummagene). Names were converted to human gene symbols, whatever the organism studied; row order is not kept.

Genes (1686): TMA7, RPL11, FOXO3, DHRS9, VPS35L, RBMS1, ARHGAP6, SYT6, MAGI1, ZNF431, ERCC3, PILRA, ATOSA, NOL4L, ZFAND3, SERP1, MACROD2, TRPM2, LENG8, DISC1, SIPA1L2, COL9A2, CCSER1, KLHL6, WDR26, SAMD4A, SMAD2, AMDHD2, FCHO2, MFSD1, ZNF518A, SENP6, TMCC3, LIMS1, GNAS, ARHGAP5, VMP1, MILR1, CENPC, SLC22A23, IFNLR1, MICU3, FILIP1L, NDFIP1, GAK, ZNF280D, CASS4, FGF20, BOD1L1, TPM1, INKA2, TRIM36, IRAG2, JAM2, SNX6, NBEA, CD209, ARHGAP17, RPL23A, GALNT2, COG5, PID1, PAIP2, SH2D3C, TMED10, ALPK1, ATP11A, SERPINE1, RASGEF1B, FCHSD2, SLC1A2, ZFYVE26, R3HDM2, VPS8, EEF1A1, ZZZ3, ETNK1, PACS1, CXCR4, SLC20A1, CSF3R, DAB2, DRAM1, SRRM2, CWC15, UNC5C, RSRC1, SNTB1, GATAD1, ITGAV, GLCE, SEMA6D, HNRNPDL, SMARCA2, HIVEP1, HSD17B4, YWHAH, MTURN, APLP2, ZC3H3, GPR34, NABP1, MRPL19, RDX, ARMH3, TTYH1, PLPP1, MTHFD1L, USP32, SNCA, SPEN, DENND3, CUX1, ASAP1, TAL1, EMID1, TBK1, ANXA4, ASTN1, C17orf67, SLC11A2, OLR1, LCP2, KCNMB4, GTF2I, FOXP1, CYTH4, PTPRE, TRIM73, PPP1CC, PAN3, DENND1A, SLC35E3, LRP6, CPPED1, DOCK8, THADA, CDH10, ZEB2, RNF130, ITGB5, IQCK, XYLT1, VAT1, PRRG4, SRGAP1, DISP1, MRC2, RGS18, PTAFR, BNC2, RPS25, HPGDS, TAF7, KCNIP1, HSD17B14, ARL17B, ERCC1, TSC22D3, PRIMPOL, CLU, BRINP2, RAPH1, MT1M, PIK3R5, ALDH1A1, BLVRA, MGAT1, AGPAT4, CCDC97, CAMK2D, SF1, CTNND1, FGD2, PRKCD, E2F3, NAV2, MXD4, FFAR4, TCHP, SHTN1, NT5C, CD28, ACIN1, MEF2C, MFSD11, ARHGEF40, CALY, MAP3K8, FGFR3, AGT, GNB4, PTK2B, SYNDIG1, SH3PXD2A, EEIG2, SOX5, PSAP, MAP4K4, LPCAT2, ARHGDIB, ZFAND5, PALD1, RALGAPA2, HELZ, NEURL2, VSIG4, ZNF503, TANK, RPS4X, FAM193B, MAP1B, APOE, RBM4, TRIO, NRXN1, SLC22A15, TNC, USP9X, PROCR, RPS6KA3, ZNF438, CDH23, B4GALT5, LRMDA, SNAP25, HAGHL, ZNF362, ATF6B, MSL2, IRF8, RCSD1, TMEM52B, HSPA1A, P2RY14, WWP1, SLC19A2, CERS6, ME1, RAB11A, FGD4, SUSD3, GSTM2, SERPINE2, CARMIL1, ATP6V1H, OSBPL8, DAP3, GPM6B, CACNA1D, MEAF6, RIN3, JAK1, MMRN1, CRK, SMAD7, SPDYE2, SSH1, NEDD4L, GCC2, GCNT1, HMGN3, AGK, XRCC5, RASA2, MYO6, GIMAP8, PPM1L, TLR2, EDA, TNS3, GNB1, SLIT2, MSL3, PRDX2, IL6ST, RASAL3, DOP1B, SELPLG, KLF12, NFIA, STX7, P2RY6, KLHL18, TMEM168, ST18, UBR5, DENND4C, ARAP1, SECISBP2, IL13RA1, AHNAK, PLCL1, RPS19, NKAIN4, ZNF710, PAFAH1B1, ATP8B1, METTL21A, EZH1, SMG1, PLXNC1, ARHGAP15, SGK3, APPL2, SMAD6, NME3, CRACDL, RPL38, SRSF5, DNMT3A, DPYSL2, ATP1A2, CD81, HS3ST1, H2AC18, SRGN, RPL24, ECPAS, TNFRSF13C, PIK3C2B, SIGLEC10, N4BP2L2, ADRB2, NT5DC1, GNG2, TTC3, DPEP2, LIPC, AMOT, ZFYVE9, JAZF1, SNX24, INPP5D, OGA, TUBB8, ATRN, FRMD4A, TLN1, MAPKBP1, IFNGR1, CTTNBP2, FLVCR2, SH3PXD2B, SELENOP, TSPAN7, CHD9, PGM5, ARHGAP21, CTTNBP2NL, MVB12B, ARID5B, CUL1, EDNRB, IL18, FARP1, LMO2, IL17RA, FGR, MOB1A, WSB1, PIAS1, SMURF1, EMILIN2, LPXN, ABCC4, IGF2R, NME9, NTRK2, SCN9A, DOCK4, PPP1R12A, ARHGAP18, UBE2E1, MECP2, REDIC1, RCN3, IQGAP2, KCNE1, ATP10D, ATF7IP2, FAR2, KLF7, TLR1, SLCO2B1, USP53, TRPM7, NLRP3, TNFSF13B, CYRIB, MCTP1, ALOX15B, ACP5, VDAC1, DAPK1, ANOS1, KIF13A, MT1X, MMP24, PGCKA1, STK17A, ABCC5, CHIT1, MYL12B, ATG16L2, TBL1XR1, MRPS9, ITPR2, PLXDC1, RPL32, KCNC3, SLC4A7, SALL1, SNX8, CYTH1, SIRAL2, FAM135A, PRKCA, RUBCNL, NXN, ZFAND6, SETX, UTP6, FAT3, CAB39, KIF3C, UBXN2B, GATM, RORA, DPYS, CYFIP1, RGS10, CCS, CREBRF, C12orf75, SYT11, ARHGAP10, PRIM1, IFI44L, CYSLTR1, PMEPA1, EPS15, HEATR5B, RASA3, CD4, PDXDC1, TRIM14, WNT5B, ANXA11, EPHB2, NRDC, ATP8B4, CCDC200, GPR137B, PIWIL4, ZNF100, IDH2, PAQR3, CASP10, VPS13C, TMSB4X, TSHZ3, HS3ST4, ITPKB, TCF4, FTL, ZDHHC14, FAM168A, PPIB, SPATA13, ACSM5, UTRN, RAC1, FCGR2C, PIEZO1, PUS7L, SLIRP, HSPA8, PLEKHO1, GRB10, ENTPD1, ARHGEF6, PPP6R2, RBPJ, KDM7A, PLAG1, AIG1, NUPR1, SLC16A10, CREB1, ACTR2, HECTD2, TRA2B, FOXP2, PAQR5, AMOTL1, TBC1D5, PLAGL1, CALM1, SPAG9, PDE8A, LCORL, ATP2C1, DEGS1, STAT1, IQGAP1, VPS29, NCOA5, SLC39A10, UBE2N, ARHGAP27, AP1S2, TUBB2A, DYNC1LI1, MNMIP1, QTMAN, NOTCH2, H3-3B, DNAJC10, DAAM2, MS4A7, SGCE, FLI1, URGCP, RPL19, HNRNPD, PTPN14, ENHO, CDK14, P3H2, LUC7L3, SRP14, APCDD1, SERPINB1, LUZP1, CD22, CLIP2, MLPH, HDAC9, ARHGAP32, SERINC5, ERC1, ADK, MYOF, RHBDF2, WASHC2C, RBM19, PLPP3, SLC18A1, NRG3, LRIG1, ACTN1, SNX9, PRMT2, LILRB1, OSBPL9, ACTR10, APC, MLLT6, RASA1, TEX2, ERC2, P2RY12, SLC9A9, PTTG1IP, RIN2, BICRAL, ABCG2, PDE5A, TMEM255A, SLC36A1, EPB41L3, RPL28, CD86, KLHL29, STX3, NAP1L1, KCNK13, ARL6IP5, TAX1BP1, PLXDC2, GAPDH, RPS6KA5, RPL36A, EMB, RPL26, MAML2, CXCL14, ADAM10, HDAC5, ADAMTS10, NAP1L4, ARID1A, RTTN, GPN3, PEBP4, ATP5F1E, TRAPPC9, CD53, TGFBR2, FOXN3, PTMA, HTRA1, TNFRSF14, PACS2, CHPT1, NDUFV3, ENG, MAN1A1, SPRED1, KDM1B, LPIN2, CCND1, THRB, GIGYF2, S100A4, BANK1, UST, SCAI, RNF19B, SVBP, ITGA9, ALOX5, PPFIBP2, RBM47, PRKAG2, PSD3, PRDM11, LIFR, LYPLAL1, SLC25A37, IRF9, DOC2A, SLC7A6OS, MAPKAP1, AP1S3, CHCHD3, SPNS2, SMIM35, SNX27, TIAL1, TLN2, PDE3B, MRPL41, PICALM, PNISR, PRAM1, LRRC4, LSAMP, RPS23, CFAP74, CTNND2, IKZF1, NRIP1, EXOSC8, PDE4B, SDK1, MYO18A, WNT5A, NIPSNAP2, ZC3H12C, ARL5C, GARRE1, AUH, MGA, CEMIP2, C11orf65, FYB1, CD48, IFITM10, P2RX7, DDX39B, ARHGAP35, RYR1, SYT17, NOD1, DMD, LPAR1, PLCG2, S100Z, ABCA1, MIA2, WDFY3, ARHGAP22, EFR3A, ALCAM, KBTBD12, SHISAL2A, CBLB, TOP6BL, CH25H, ZFP14, ADAM28, EEPD1, PTEN, DCLK2, FMNL3, CACNB4, MGAT5, SSBP2, YTHDC2, TRPM3, GRAMD1B, IL7, HK2, MS4A4E, LITAF, NPC1, TBXAS1, OSBPL3, ATP1B2, LRRK1, SLC4A8, MAPRE2, SF3B1, TPCN1, ANKRD28, PTPRZ1, LRRFIP1, BTAF1, OR3A2, SDCCAG8, GPS2, SSH2, RAD51B, PTS, IGF1, ITPR1, EVL, TFCP2L1, STOX2, PLA2G4A, ZMYND11, AKAP11, LENG1, CHD7, ADAMTSL2, PANK2, ADGRG5, COLEC12, SBF2, FMNL2, EPG5, PCDH9, TMCC1, CCDC66, SETDB2, PECAM1, FEZ2, RERE, MBP, SUMF1, NECTIN3, MAU2, ABI2, TNS1, RASGRP3, EPC1, MGLL, MICOS10, GOLGA8A, ADTRP, TBC1D4, CAPZA2, CELF2, DDIT4, MSI2, DDX5, SRGAP2B, KHDRBS2, CPNE8, BLTP3B, UBE2E2, ALDH2, HHEX, NKAIN3, BIN1, PCNX2, UGP2, CKB, RPL12, PKN2, ABCA2, ANKRD11, AZI2, IL6R, RPL31, CEP170, ATP9A, ATXN2, FCGBP, MEIS1, SMAP2, SORCS1, KAT6A, DAP, DIAPH2, SPECC1L, CPEB3, GALNT1, A2M, MAP2K6, COX7C, BLVRB, CYTIP, RGS1, ZEB1, L3MBTL4, ATP6V0B, TFCP2, HDAC8, ANKRD44, CHCHD6, MDFIC, TOMM7, TNFRSF21, ATP2B1, GK, MPHOSPH8, TENM4, RPL21, PHACTR2, MEST, CAMTA1, ARL8B, CPE, CCND3, WDFY2, ZFHX3, ATP6V1B2, IFI30, NUDT3, CPED1, SPIRE1, ZFP36L1, COX20, MMP28, LATS1, FGL1, DDHD1, WIPF3, FNBP1L, CHN2, ACP3, SLC25A29, HPS4, CST3, ABR, MS4A4A, EIF2B1, IGF1R, TBC1D2, ANAPC5, SND1, IL12RB2, STING1, AAK1, ATG7, SHOC1, PLCXD3, PLD4, SUSD6, ZMAT1, UQCRB, CCDC50, SPRY2, CD36, NCKAP5, TGIF2, SLC2A3, ZNF507, SLC16A7, ULK2, LYST, RPS24, DMXL2, SAMSN1, B3GAT2, DENND11, MITF, TRPS1, SRSF7, XPR1, CTSD, HSP90AB1, ENOX2, CPEB4, CTNNB1, NAT9, XRRA1, ANKRD6, BCAR3, PTPRJ, CCM2, ZNF804A, BICD1, ST6GAL1, NCOA2, TPRG1, DEF6, CAMSAP1, RBMX, MESD, PIP5K1A, OTULINL, HNRNPU, TBC1D1, NEXMIF, PRPF38B, BTG2, HEXA, IVD, PLAT, MBD4, KCNQ1, SSBP1, ATP6AP1, RRAGD, SLC2A9, RSRP1, HMGN1, ZNF846, RPL13, ELMOD3, NBEAL2, SEPTIN6, MAPK10, TESC, LPAR5, LRRK2, SON, NCEH1, SORL1, RNF144B, SFMBT2, HLA-DMA, MICAL1, AGFG1, GIMAP4, ACSL1, MAML3, SLC5A3, KLF3, DDX17, LINC02798, AKAP10, CDS2, CHST11, MLLT10, TTC39C, EFNB2, SIGLEC1, FGD3, ID2, PLD1, DLEU7, EPB41L2, DUSP10, ANKH, ERMAP, LYVE1, PWWP3A, HUS1, HECA, SESN1, UBR3, CPEB2, ARHGAP12, TFEC, NRP2, GLCCI1, HS2ST1, PLCL2, PLCB2, CCDC149, SP100, CFTR, TTC7B, UBE3C, BLTP1, BCAN, SOCS6, MARCKS, ZNF609, DSCAM, PGM2, LPAR6, QKI, CCDC170, UPF2, PREX1, TNRC18, KLF6, FHIT, TBC1D9, IMMP2L, DTNA, TBC1D2B, NHSL1, PTPRG, GALNTL6, PIK3R6, BCAT1, NUCLEOLIN, GLS, BROX, RNF149, TGFB1, SLC15A2, U2SURP, ELL2, GCNT2, RASSF3, CEP63, MOB1B, SP140, SCARB1, AZIN2, PCP4, PPP2R5C, ARAP2, SMU1, TBC1D14, WWP2, FGF13, RASAL2, COMMD3, ACACB, SNX10, EIF5, LPP, GAB1, OXR1, COPS6, PTPRC, GTF2B, SLC23A2, MYO5A, LTC4S, MPZL1, LIMK2, SCAMP2, NCKAP1L, SEMA6A, NCK2, TRIM63, CIRBP, ALG13, GRK3, RTN1, PBRM1, CAPG, MAST3, ZNF652, C3orf70, MGAT4C, ZBTB16, GPC5, RAPGEF6, ITGAM, EPS8, LAT2, SDCBP, RPA3, FAM216A, AP2A2, ZCCHC2, MARCHF3, PNRC1, GOLGA6L7, MAF, TGFBR1, DPYD, APOC2, GGT7, MRC1, SLC8A1, HNRNPA3, MT-ND3, SPECC1, MED12L, ZNF490, SRRM1, BIRC7, KANSL1, AIF1, NACA, NSD1, TNFRSF1B, AHCYL1, TBC1D22A, GNAQ, CDC42SE1, PIK3IP1, HPS3, PPARG, GPATCH8, TMIGD2, CD163, BMP2K, NCOR2, NDRG2, LST1, FER, CLEC17A, FBXO32, JAML, TXNDC16, CR1, ATP6V1C1, PLEKHA5, DOCK9, INPP4B, CYP27A1, YWHAE, GLDN, NFE2L2, CELF1, STK38L, CDC42BPB, ADCY7, CADM1, SETBP1, SH2B3, HNRNPA2B1, NEFL, CEP350, ZNRF2, PEAK1, SORT1, LRCH1, ZNF397, MED7, SAMHD1, VAV1, TMT1A, SLC47A1, CAPZB, XAF1, CLIP4, RPL23, ANKRD13A, PHF11, MSR1, PLVAP, NCOA4, CEBPB, CD44, AKR1B1, ZNF124, KLHDC2, DR1, YAF2, OSBPL1A, ZC3H6, ROCK1, GUCY1A1, UBAC1, CSGALNACT1, SLC29A1, TBCA, CYBB, ITM2C, ETV5, B2M, STAB1, CDC42, NRCAM, MEF2A, LGMN, IGSF21, MTSS1, SAT1, TRIM13, MAP3K2, UGCG, ST6GALNAC3, CDKAL1, SPTLC3, MEIKIN, WDFY4, RAP1GAP2, ACER3, NAV3, CERT1, LGALS3, USP3, SLC38A4, AFF3, DGKA, NLRP1, KANTR, PNN, FRA10AC1, APOC1, ZNF589, SLC7A6, NFIC, PIH1D1, S100A6, ANKRD36, SLC1A3, TP53BP2, HIVEP3, IL1A, MARCHF1, BIN2, IGSF6, C3, FAM20A, MIS18BP1, RAB39A, STON2, AMPD3, PTPRB, KCNQ3, GLIS3, SNX18, RTCB, RANBP9, FAM177B, PIAS2, PLEK, CAMK1D, SEMA4D, SCAF8, GAREM1, APBA2, SLC25A13, NPEPPS, BICC1, SLC35G2, DLG2, TXNIP, MYO1E, MT-ND4, CCNY, PRKACB, SSPN, DPF2, HMGB1, KIF20B, RGL1, JARID2, CSF1R, DCSTAMP, TNPO1, FKBP5, PDE9A, KDM6A, ARPC1B, NIPSNAP3B, PARP14, RUNX2, SNX14, KDM2B, PLTP, SRP19, STEAP1B, BTBD1, CDC42EP3, ENC1, CDYL, TBC1D10A, GPD2, DMTF1, CRLF3, USP12, SLC11A1, CX3CR1, INSYN2B, ITGAX, SP110, ADAP2, CTSB, ARHGAP26, DNAAF9, RNF166, AFG2A, INF2, AFAP1, CMIP, KCTD7, CHURC1, KHDRBS3, ITM2B, OTOA, TTC28, SMAD3, PTRH2, TMEM178B, ZBTB24, MNDA, H2AC6, LARP7, CCDC91, PTGS1, TUBB2B, OSBPL11, PARVB, APIP, IL1RAP, UVRAG, NLGN4Y, KIF16B, FIRRM, PSMA1, FBN2, HIF1A, PTN, CSNK1D, DEPTOR, SRSF2, SKI, SOAT1, CORO1C, VSIR, CTSS, ARID3A, DENND2D, GAL3ST4, RNF138, BRD3, ZNF608, LILRB4, ARMC8, NUAK1, OPRM1, MYO9A, COPS7B, KYNU, RNF150, CTBP2, ANTXR2, MTMR3, ZNF217, SRGAP2, CRTC3, UBE2K, MOV10L1, PFKFB3, PPT1, HTRA4, SPIDR, CHKA, PSME4, ASB3, MDM2, ARPC5, SUCLG2, FUS, TPK1, MKNK1, CALM2, STK3, ACY3, TCF12, FNIP1, KCNAB2, ZNF862, VIM, ARGLU1, STMN2, DICER1, PPM1K, UBE2W, VAV3, RPL30, JAK2, OSGEP, R3HCC1L, CD163L1, PELI1, APBA1, MYO1D, DYRK4, TMIGD3, TULP4, ARL5A, HS3ST2, XPA, MPPED2, PELI2, B3GNT5, RGL3, PCCA, SH3RF3, SPATA1, AHR, MT3, CHSY3, HSP90B1, SLC29A3, NCBP3, SKIL, SAFB, ESR1, AUTS2, SLC38A6, GARNL3, ADAR, NCOA3, ABCB4, CNTRL, BMPR1A, SPP1, IL10RA, RAP2B, NRP1, TGFBI, ARID1B, RNASE1, BEAN1, CDH1, ASTN2, USP6NL, STAMBPL1, TANC2, WBP2NL, SGMS1, FMN1, PLXND1, RPL37, STARD13, ATM, S100B, LRP1B, GPM6A, TRAF3IP3, SESN3, LILRB5, TRAK1, AKT3, PIP5K1B, TNIK, DIDO1, ASPH, PER1, MAP3K5, OLFML3, TRANK1, RNF125, BLNK, MYO1F, PDGFC, APAF1, ARL15, PDK4, FNDC3B, SESTD1, BNIP3L, SPATA6, QTRT2, MCF2L2, SEPTIN11, RAB7A, CNTN1, ESRRG, DOCK5, LRRC39, SNX29, DDX6, ARHGEF12, IGSF10, COTL1, ASCC2, ATP1B1, AOAH, DDB1, RASSF4, ARPC3, PLA2G7, PCED1B, DAGLB, STX6, KIF26B, OFD1, USP46, ARRDC2, NAIP, LYN, TMBIM4, SLC4A4, APBB1IP, LTA4H, NEK3, RASGEF1C, EYA2, APMAP, TMEM117, ELOVL6, LPL, TLR10, DNER, CRACD, ERICH1, SNCG, MS4A6A, RBM25, LY86, SCRN1, CRIM1, GSN, TRIM34, SNX22, PCMTD1, MTCL2, ZFP36L2, DENND4A, AQP4, WLS, DOCK10, ME2, TAPT1, GGTA1, STRBP, PRTFDC1, UACA, UBAC2, BCO2, ARMH4, LHFPL2, GLIPR1, TMEM119, EML1, KLHL5, H2BC18, CACNB2, REEP5, MYO9B, COX19, FBXL20, F13A1, ELAVL4, RNF114, MON2, C19orf25, DIP2C, TNRC6A, ZRANB2, OGFRL1, TEC, GAS7, ANXA2, PILRB, CECR2, LIMD1, ENO4, NPAS3, GJA1, RAB31, TLR6, YY1AP1, RUNX1, TPM3, TUT7, AHI1, NCAN, GPRIN3, BMPR1B, CLMN, ST7L, GOLGA4, MLXIPL, DST, FASTKD1, PRRC2B, PRKCH, SLC9A7, MT-ATP6, BACH1, ADGRL2, SULT1C2, MUSK, KCNMA1, CD200R1, ERN1, ELK3, EML4, SCLT1, WNK1, ADGRG1, TLE4, TTL, RAP2A, ASAH1, GRID2, TRAPPC12, SLC2A5, SRSF11, SPNS3, CLCN7, TANC1, LMO7, RNASET2, ZNF791, EPHB1, FNIP2, TAF1D, GRN, OSBPL6, MACROH2A1, DAB2IP, MAK, TAB2, PARVG, GIMAP1, MYO10, SPIN1, CPM, RNF13, BHLHE41, SH3KBP1, PRKCE, TNFSF10, DIPK1A, PMP22, ARRB1, MCF2L, RPL14, HRH1, GPNMB, TYMP, SLC6A11, SUCNR1, DOP1A, RPL6, POC1B, TMEM165, NPL, DIP2A, HPSE, PBX3, RBM39, GASK1B, IPCEF1, GSAP, JKAMP, HDGFL3, FNBP1, TMEM163, ZSWIM6, HSP90AA1, ADAMTS2, NDUFV1, HGSNAT, ANKUB1, P2RY13, FRMD4B, DDX24, FOXN2, EGFL7, SYK, PDE3A, C1QTNF4, SPRED2, CRYL1, TRIM22, RPS28, TRMT10B, RGS19, XPO6, SMURF2, TIPE3, NELFCD, HNRNPM, ANKS1A, CADM2, ITSN1, GDI2, RAPGEF1, TIAM1, HSD17B11, FAM13A, RFC3, PPP1R10, IER3, TMEM156, ELF1, NTM, JAG1, SLC18B1, GNG7, IFI44, SERPINB9, LUZP2
Column: 41586_2025_9477_MOESM3_ESM.xlsx-Supplementary_Table_12-Myeloid_Cells_Marker_-_Figure_7C

Genes (49): KCNQ3, RASGEF1C, NCK2, MRC1, CD163, SLC11A1, MS4A4A, SELENOP, STARD13, FMN1, ZNF804A, HIF1A, TGFBR1, TANC2, NHSL1, ITSN1, FNIP2, LPAR6, SPP1, ST6GALNAC3, SLC1A3, MYO1E, SIGLEC1, GLDN, SORL1, NRP1, CYP27A1, CTSD, RBPJ, ITGAV, LYVE1, DPYD, COLEC12, RGS1, RALGAPA2, ARHGAP26, PRKCE, KCNMA1, RGL1, CPM, F13A1, NAV3, FKBP5, P2RY12, FRMD4A, GPNMB, AGFG1, DSCAM, CX3CR1
Column: 41586_2025_9477_MOESM3_ESM.xlsx-Supplementary_Table_13-Myeloid_Cells_Marker_-_Figure_7D

Paper: PMC12545202 (part 1 of 2)
